Paper: PMC12184234
Source: Rummagene, which extracts columns of genes from supplementary tables. Genes are given as human symbols even where the study used another organism, and not in the table's order.

Column: JAH3-14-e040072.nxml-Table_1-Type
Genes (15): SNTA1, KCNH2, KCNE2, CALM1, KCNQ1, KCNJ2, SCN5A, KCNJ5, CALM2, ANK2, CAV3, AKAP9, CALM3, SCN4B, CACNA1C

Column: JAH3-14-e040072.nxml-Table_1-Gene
Genes (17): AKAP9, CALM1, CALM2, KCNJ2, KCNH2, KCNQ1, SCN4B, CAV3, KCNJ5, CALM3, CACNA1C, TRDN, SCN5A, ANK2, SNTA1, KCNE1, KCNE2

Column: JAH3-14-e040072.nxml-Table_4-Gene
Genes (27): SLMAP, SEMA3A, KCNH2, SCN1B, SCN10A, KCNE1, SCN3B, KCNE5, SCN2B, RANGRF, CACNA1C, FGF12, CACNB2, SCN5A, LRRC10, HEY2, KCND2, PKP2, KCNE2, KCND3, TRPM4, GPD1L, CACNA2D1, KCNJ8, HCN4, KCNE3, ABCC9

Column: JAH3-14-e040072.nxml-Table_6-Gene
Genes (11): KCNJ8, SCN10A, DPP6, KCND3, SCN5A, ABCC9, KCNE1, CACNB2, PKP2, CACNA1C, CACNA2D1

Column: JAH3-14-e040072.nxml-Table_8-Gene
Genes (11): CASQ2, PKP2, SCN5A, TRDN, TECRL, KCNJ2, CALM3, CALM2, RYR2, ANK2, CALM1
